Paper: PMC8012854
Gene lists read by software from the paper's tables and supplementary files (Rummagene). Names were converted to human gene symbols, whatever the organism studied; row order is not kept.

Column: fcell-09-633607.nxml--Gene
Caption: with DEmRNAs obtained previously (Figure 2B). At last, 13 hypoxia-associated DEmRNAs were screened out (**Table 1**)  The hypoxia-associated DEmRNAs in Target datasetDCNEFNA1EGFRENO2FAM162AMXI1NCANNDRG1P4HA1PGFPYGMSCARB1TPD52
Genes (13): DCN, EFNA1, EGFR, ENO2, FAM162A, MXI1, NCAN, NDRG1, P4HA1, PGF, PYGM, SCARB1, TPD52
